Paper: PMC3726015
Gene lists read by software from the paper's tables and supplementary files (Rummagene). Names were converted to human gene symbols, whatever the organism studied; row order is not kept.

Column: BMRI2013-726581.nxml--Biological
Caption: RT-PCR was used to confirm expression of selected genes. The results are listed in **Table 3**  Differential expression confirmed by real-time RT-PCRBLMHELLSCDC25CCDC6CCNE2CCNA2ANKHPTGS1THBDFGF7FGF9COL11A1ECM2IGFBP5CD24
Genes (46): ADRB2, AGTR1, ANXA1, APLP1, BCL6, BMPR1B, C2, CD24, CFD, CFI, COL11A1, COL14A1, COL1A1, COL5A1, COL5A2, CRISPLD2, CXCL6, DCN, DPT, ECM2, EDNRA, FGF18, FGF7, FGFR2, GPR68, HHIP, HSD17B12, IL17C, ITGB2, MASP1, MMP9, MYO6, NDST1, NFASC, NFKBIZ, NGF, PDPN, PLA2G4A, SERPINA3, SERPINH1, SMAD1, TFRC, THBS1, TMPRSS6, TNFRSF1B, TRAM2

Column: BMRI2013-726581.nxml--Gene_name
Genes (15): ANKH, BLM, CCNA2, CCNE2, CD24, CDC25C, CDC6, COL11A1, ECM2, FGF7, FGF9, HELLS, IGFBP5, PTGS1, THBD

Column: BMRI2013-726581.pdf-2-Gene
Genes (40): ADRB2, ANXA1, ASPM, AURKB, BLM, BRCA1, BRCA2, CDC25C, CDC7, CDCA7, CHEK1, CUL4A, DDX11, DLC1, E2F7, FANCA, FIGNL1, GINS1, HELLS, HHIP, KIF15, LRP6, MKI67, NDP, NTN1, PCNA, PDS5B, PRKCD, PRKRA, PTGS1, PTPRK, RBBP4, RECQL4, SMAD1, SMAD4, SPRY2, STIL, TCF19, TIMELESS, UHRF1

Column: BMRI2013-726581.pdf-3-Gene
Genes (36): ADORA1, ADRB2, ANKH, BAMBI, BMPR1B, CD24, CDK2, COL13A1, COL1A1, DLX5, EGFR, ENPP1, FABP3, FGF18, FGF9, FGFR2, GABBR1, GNAS, HIPK2, HSF1, IGFBP5, MGP, MMP14, NAB1, PLA2G4A, SATB2, SMAD1, SMAD3, SMAD4, TACC3, TNFRSF11A, TNFRSF9, TUFT1, UBE2D3, VCAM1, ZFYVE16

Column: BMRI2013-726581.pdf-4-MSX1
Genes (7): AKR1C2, GREM2, PDPN, PLA2G4A, PTGIS, PTGS1, PTGS2

Column: BMRI2013-726581.pdf-6-CFD
Genes (6): CFI, IL17C, ITGB2, NDST1, SERPINA3, THBS1
